Source: Rummagene, which extracts columns of genes from supplementary tables. Genes are given as human symbols even where the study used another organism, and not in the table's order.

Genes (5): EIF2AK3, HS3ST1, MAPT, MS4A6A, SLC24A4
Column: v1.xml-Table_3-Gene

Paper: PMC8786260
